Paper: PMC7821356
Gene lists read by software from the paper's tables and supplementary files (Rummagene). Names were converted to human gene symbols, whatever the organism studied; row order is not kept.

Column: mmr-23-03-11810.nxml--Gene
Caption: and GPX1 were calculated using the 2−∆∆Cq method (22). The primers are listed in **Table I**  Primers used for reverse transcription-quantitative PCRGAPDHTRIM7TRIM14TRIM22TRIM28GPX1
Genes (6): TRIM22, GPX1, GAPDH, TRIM7, TRIM28, TRIM14
